Paper: PMC3766266 (part 18 of 105)
Gene lists read by software from the paper's tables and supplementary files (Rummagene). Names were converted to human gene symbols, whatever the organism studied; row order is not kept.

Column: 1476-4598-12-70-S6.xlsx-c2_all_v3_1_symbols_7ARACNE_FAe-PCK1
Genes (2206): A2M, ABAT, ABCA2, ABCA9, ABCB6, ABCC1, ABCC11, ABCE1, ABL1, ACAA1, ACAA2, ACACA, ACADSB, ACADVL, ACAP1, ACAT1, ACKR1, ACO2, ACOT13, ACOT7, ACOX1, ACOX3, ACSM2A, ACSM2B, ACSS3, ACTN1, ACTN4, ACVR1B, ADA, ADAM12, ADAM15, ADAM17, ADAM23, ADAM9, ADAMDEC1, ADAMTS19, ADAP2, ADARB1, ADCY1, ADCY2, ADCY3, ADCY5, ADCY6, ADCY7, ADCY9, ADD2, ADD3, ADGRG6, ADH1B, ADH1C, ADIPOR2, ADIRF, ADISSP, ADM, ADRB1, ADSL, AFP, AGFG1, AGFG2, AGO2, AGPAT2, AGTR1, AHCYL1, AHNAK, AHR, AIG1, AK4, AKAP17A, AKAP5, AKAP7, AKR1C1, AKR1C3, AKT1, AKT1S1, AKT2, AKT3, ALDH18A1, ALDH1A3, ALDH3B1, ALDH5A1, ALDH7A1, ALG14, ALG2, ALOX5, ANAPC7, ANGPT1, ANK2, ANKRD11, ANKRD40, ANLN, ANP32E, ANTXR1, ANXA1, ANXA7, ANXA8L1, AOX1, AP2A1, AP3S1, AP4S1, APEX1, APH1B, API5, APLP1, APOA4, APOB, APOBEC3B, APOBR, APOC1, APOD, AQP12A, AQP3, AQP9, AR, ARC, AREG, ARF6, ARFIP2, ARFRP1, ARHGAP11A, ARHGAP26, ARHGAP42, ARHGAP44, ARHGDIA, ARHGEF1, ARHGEF17, ARHGEF25, ARHGEF40, ARID4A, ARL4A, ARL8B, ARMC1, ARMCX4, ARMCX6, ARNT, ARPC1B, ARPC2, ARPC3, ARPC5, ARR3, ARRDC3, ARSB, ART1, ART4, ASB12, ASB3, ASCC1, ASIC1, ASIC2, ASPA, ASTN2, ASXL1, ATAD2, ATF1, ATF2, ATF3, ATF6, ATG4D, ATG7, ATP12A, ATP1B1, ATP1B3, ATP2A2, ATP2A3, ATP5F1D, ATP5PB, ATP5PO, ATP6V0D1, ATP6V0E1, ATP6V0E2, ATP6V1E2, ATP6V1F, ATP6V1G1, ATP6V1H, ATP8B1, ATP8B2, ATR, ATRX, AURKAIP1, AURKC, AUTS2, AVP, AVPR2, AXIN2, AZU1, B3GALNT1, B4GALNT2, B4GALT5, BAD, BAG4, BAG5, BAIAP2L2, BAK1, BAX, BAZ2A, BBOF1, BBX, BCAR1, BCAS1, BCAT2, BCHE, BCL10, BCL11A, BCL2, BCL2L1, BCLAF1, BCR, BFAR, BGN, BHLHE40, BHMT, BICD2, BIK, BIRC2, BLOC1S4, BLOC1S6, BLVRB, BMI1, BMP2, BMP4, BMS1, BNC1, BNIP3, BOC, BRAF, BRAP, BRCA1, BRCA2, BRD2, BRD8, BST2, BTF3, BTG1, BTN2A1, BUB1, C12orf76, C1QB, C1QC, C1QTNF1, C1orf35, C3, C3orf52, C5, C5AR1, C7, C8B, C9, CA12, CA13, CAB39, CACNA1C, CACNA1D, CACNA2D3, CACNB3, CACNG1, CACYBP, CAD, CADM4, CALM2, CALM3, CALR, CALU, CAMK1, CAMK2B, CAMK2G, CAMK4, CAMKK1, CAMTA2, CAP1, CAP2, CAPG, CAPN1, CAPN3, CAPN6, CASC3, CASKIN2, CASP1, CASP2, CASP3, CASP7, CASP9, CAV1, CAV2, CAVIN3, CBFA2T3, CBLB, CBS, CBX4, CBX6, CCDC137, CCDC50, CCIN, CCL2, CCL3, CCL5, CCN1, CCN4, CCNB1, CCND1, CCND3, CCNE1, CCNG2, CCR1, CCR10, CCR2, CCR5, CCR7, CCS, CCT2, CCT3, CD244, CD247, CD248, CD27, CD28, CD4, CD40, CD44, CD53, CD55, CD74, CD83, CD86, CD9, CD99, CDC14A, CDC20, CDC25A, CDC37, CDC37L1, CDC42, CDC42BPB, CDC42EP2, CDC42EP3, CDC7, CDH11, CDH19, CDH2, CDK1, CDK2AP1, CDK2AP2, CDK4, CDK5RAP1, CDK5RAP2, CDK7, CDKN1A, CDKN2A, CDKN2C, CDKN2D, CDT1, CEACAM1, CEACAM6, CEBPD, CEBPZ, CELSR2, CENPA, CENPF, CENPT, CENPU, CEP192, CER1, CERK, CERS4, CES1, CFAP70, CFDP1, CFHR1, CFP, CGN, CGREF1, CHAC2, CHAF1A, CHD1, CHD4, CHEK2, CHI3L1, CHKA, CHKB, CHMP1A, CHMP4B, CHP2, CHRNB1, CHRNG, CHST1, CHST11, CHST15, CHST2, CHST6, CIB1, CIITA, CIP2A, CIRBP, CISD3, CISH, CITED2, CLDN11, CLDN17, CLDN4, CLDN6, CLDN7, CLEC3B, CLEC4M, CLIC4, CLNS1A, CLSPN, CLTC, CMKLR1, CNBP, CNIH4, CNOT3, CNPY2, CNPY3, CNR1, CNR2, CNTLN, CNTNAP3, COA1, COBL, COG2, COL10A1, COL14A1, COL15A1, COL16A1, COL19A1, COL1A1, COL1A2, COL26A1, COL2A1, COL3A1, COL4A1, COL4A2, COL5A1, COL6A2, COL6A3, COL8A1, COL9A3, COLEC12, COMMD3, COMMD7, COP1, COPE, COPG2, COQ5, CORO1A, COTL1, COX17, COX18, COX4I1, COXFA4, CP, CPA3, CPE, CPEB1, CPEB3, CPNE3, CPNE8, CPSF2, CPT1A, CPT1B, CRABP1, CREBBP, CREG1, CRIP1, CRK, CRKL, CROT, CRTC3, CRYAB, CRYGN, CSF3, CSN3, CSRNP1, CSTB, CSTF2T, CTC1, CTCF, CTDP1, CTDSP1, CTH, CTRC, CTRL, CTSA, CTSC, CTSH, CTSS, CTTN, CUX2, CX3CR1, CXADR, CXCL1, CXCL10, CXCL12, CXCL14, CXCL16, CXCL3, CXCL5, CXCL8, CXCL9, CXCR3, CYCS, CYP11A1, CYP1A1, CYP24A1, CYP2A7, CYP2C19, CYP2C8, CYP2F1, CYP2J2, CYP4F11, CYP7B1, CYSRT1, DAB2, DACT1, DAXX, DBI, DBT, DCAF7, DCHS2, DCN, DCPH1, DCTN1, DCUN1D5, DCXR, DDOST, DDR2, DDX19A, DDX19B, DDX21, DDX28, DDX39B, DDX3X, DDX49, DDX56, DDX6, DDX60, DEFA4, DEFA5, DEFB103A, DEFB103B, DEFB4A, DEGS1, DEPDC7, DEPTOR, DERA, DGAT1, DGKA, DHFR, DHRS3, DHRS9, DHX15, DHX29, DHX58, DHX9, DIO2, DIPK1A, DKK1, DKK3, DLAT, DLD, DLG3, DLL1, DLX6, DMD, DNAH5, DNAJA4, DNAJB6, DNAJC18, DNAJC4, DNAJC5, DNAJC9, DNM2, DNTTIP2, DOCK1, DOCK4, DOCK8, DONSON, DPEP1, DPF3, DPH5, DPPA3, DPT, DPYD, DRAM1, DRD5, DST, DSTN, DTNA, DTX3L, DUSP16, DUSP2, DUSP3, DUSP4, DUSP5, DUSP6, DUSP9, DVL1, DYNC2H1, DYRK4, DZIP1L, E2F2, EBF2, EBF3, EBP, EBPL, ECEL1, ECHDC2, ECI2, ECM1, EDN1, EDNRA, EEA1, EEF1D, EEF2K, EEIG1, EFEMP1, EFNA5, EFNB2, EGF, EGFR, EGLN3, EHBP1, EHF, EHMT2, EID2B, EIF1AX, EIF2AK1, EIF2S2, EIF2S3, EIF3A, EIF3C, EIF3D, EIF4A2, EIF4B, EIF4E, EIF4G2, ELF5, ELMO1, ELOF1, ELOVL2, ELOVL6, ELOVL7, ELP1, EMC1, EMC6, EMP1, EMP3, ENDOG, ENPEP, ENPP2, ENPP5, EP300, EPAS1, EPC1, EPCIP, EPHA3, EPHA4, EPHA5, EPHX1, EPHX3, EPS15, ERBB3, EREG, ERLIN2, ERO1A, ESRRA, ETV2, ETV5, EVI2A, EXOSC2, EXOSC3, EXOSC9, EXT2, EZH2, F10, F13A1, F2, F2R, F2RL3, FABP1, FABP3, FABP4, FAM110B, FAM114A1, FAM124A, FAM13A, FAM222B, FAM3A, FAM3C, FAM53B, FAM89A, FAM8A1, FANCG, FANCI, FARP1, FARSA, FAS, FASLG, FAT2, FAT4, FBH1, FBLN1, FBXO5, FBXO9, FBXW11, FCER2, FCGR1A, FCHO2, FDX1, FDXR, FEN1, FERMT2, FEZ1, FGA, FGB, FGF10, FGF18, FGF2, FGF22, FGF5, FGF6, FGFR1, FGFR3, FGL1, FGL2, FHIT, FHL1, FHL2, FILIP1L, FJX1, FKBP3, FLNC, FLT3, FLT3LG, FMR1, FN1, FNDC3B, FNTA, FOS, FOSL1, FOSL2, FOXM1, FOXO3, FOXP1, FOXP3, FRK, FRMD6, FSHB, FSIP1, FTH1, FTSJ3, FUBP1, FUBP3, FXR2, FXYD1, FXYD5, FYN, G6PC1, GAA, GAB1, GAB2, GABARAPL1, GABPA, GABRE, GADD45A, GADD45G, GAGE1, GAK, GAL3ST1, GALNT6, GALNT7, GALNT9, GAS1, GAS2, GAS2L1, GAS6, GASK1B, GAST, GATA3, GATA5, GATAD2A, GBP1, GC, GCDH, GCH1, GCLC, GDI2, GFM2, GH1, GHR, GIMAP4, GJB2, GLCE, GLDC, GLG1, GLOD4, GLP2R, GLRB, GLT8D1, GLT8D2, GLUL, GMFB, GMNN, GMPPA, GMPR, GNA11, GNA12, GNA13, GNA14, GNAI2, GNAO1, GNAQ, GNAS, GNAZ, GNB1, GNB4, GNG11, GNG2, GNG3, GNG5, GNGT1, GNLY, GNPDA1, GOLGA5, GOT1, GP9, GPD1, GPR153, GPR160, GPR3, GPR37L1, GPR87, GPT, GPX8, GRAMD2B, GRB10, GRB2, GREB1, GRHPR, GRIA2, GRIA3, GRIN1, GRK1, GRK2, GRP, GSDME, GSK3B, GSTA4, GSTM2, GSTM3, GSTM4, GTF2H2, GTF2H4, GTF2I, GTF2IRD1, GTF3C3, GUCY1A1, GUCY2C, GUCY2D, GUSB, GYG1, GYPC, GZMA, GZMH, GZMM, H1-10, H1-2, H2AC1, H2AC6, H2AZ1, H2BC21, H2BC5, H3-3B, H4C15, H4C8, HAND1, HAP1, HAS2, HAX1, HBB, HBEGF, HCST, HDAC1, HDAC7, HEG1, HELLS, HELZ, HERC2, HERC5, HHEX, HINT1, HJURP, HLA-B, HLA-DQA1, HLA-DQA2, HLA-DQB1, HLA-DRB1, HLA-G, HMBS, HMGA1, HMGB1, HMGB2, HMGCS1, HMGN3, HMMR, HMOX1, HNF1B, HNMT, HNRNPA0, HNRNPA1, HNRNPC, HNRNPK, HNRNPR, HOATZ, HOPX, HOXA11, HOXA5, HOXB3, HOXC6, HOXD11, HOXD9, HPCAL1, HPGD, HPGDS, HPS4, HS2ST1, HS6ST3, HSD17B2, HSD3B1, HSP90AA1, HSPA4, HSPA5, HSPB1, HSPB8, HSPD1, HTATIP2, HTR2B, HTR6, HYCC1, IARS1, ICA1, ID1, ID2, ID3, ID4, IDH1, IDI1, IDS, IFI30, IFIT1, IFNA21, IFNA8, IFNAR2, IFNG, IFNGR1, IFRD1, IFRD2, IFT88, IGF1R, IGF2R, IGFBP1, IGFBP2, IGFBP3, IGFBP4, IGSF3, IKBKB, IKBKE, IL10, IL10RA, IL13, IL13RA1, IL18R1, IL1A, IL1B, IL1R2, IL2RB, IL3, IL5RA, IL6, IL7, IL7R, IL9R, INF2, INIP, INPP1, INPP5B, INPP5D, INPP5E, INPP5J, INPP5K, INSR, INTS4, INTS5, IPO4, IQCC, IRAG2, IRAK1, IRAK3, IRAK4, IRF7, IRF9, IRS2, ISYNA1, ITGA2, ITGA2B, ITGA4, ITGA5, ITGA6, ITGA9, ITGAM, ITGAV, ITGB1, ITGB3, ITGB5, ITM2A, ITPR2, ITPR3, IVNS1ABP, JADE1, JADE2, JAG2, JAK2, JCHAIN, JUN, JUND, KAT2B, KCNA1, KCNA5, KCNG1, KCNIP4, KCNJ12, KCNJ3, KCNK1, KCNMA1, KCNMB3, KCNN4, KCNS1, KCTD11, KCTD12, KDM5A, KDM6A, KEAP1, KHSRP, KIAA0753, KIF13A, KIF20A, KIF26A, KIF2A, KIF2C, KIF3A, KIF7, KIR2DL2, KIR3DL2, KLF1, KLF10, KLF13, KLF2, KLF4, KLF5, KLF6, KLF7, KLHDC3, KNG1, KPNA2, KPRP, KRAS, KRT13, KRT23, KRT75, KRT8, LAMA4, LAMA5, LAMP3, LAPTM5, LAT2, LCK, LCN2, LCOR, LDB1, LDHAL6B, LDHB, LDHD, LDLR, LDLRAD4, LEP, LEPR, LGALS1, LGALS16, LGALS3BP, LGALS7, LGMN, LHPP, LHX6, LIFR, LIG1, LILRA2, LIPH, LIPI, LIX1L, LLGL2, LMNB1, LMNTD2, LMO4, LNX1, LOC391322, LOX, LOXL1, LPAR1, LPAR4, LPAR6, LPCAT4, LPGAT1, LPIN1, LPL, LPP, LRP10, LRP8, LRR1, LSM1, LST1, LTB, LTB4R, LTBP1, LTBP3, LTBP4, LY6D, LY86, LYAR, LYN, LYZ, LZTFL1, LZTS1, MACF1, MAFB, MAFK, MAGEC1, MAGED2, MAGEE1, MAGI2, MAGOH, MAGT1, MAL, MAN2B1, MAOB, MAP2K1, MAP2K5, MAP3K14, MAP3K2, MAP3K5, MAP3K8, MAP3K9, MAP4K3, MAP4K4, MAP4K5, MAP7, MAPK1, MAPK10, MAPK12, MAPK14, MAPK3, MAPK7, MAPK8, MAPKAPK2, MARCKS, MARCKSL1, MAT2A, MATN2, MBNL1, MBNL2, MBP, MCAM, MCCC1, MCCC2, MCFD2, MCL1, MCM10, MCM2, MCM3, MCM4, MCM5, MCM7, MED13L, MED19, MED31, MED6, MED7, MED9, MEF2C, MEGF9, MEIS1, MEIS2, MELK, MELTF, MEPE, MEST, MET, METTL2B, MFAP3L, MFAP4, MFHAS1, MGAM, MGAT2, MGST1, MIA, MICAL2, MICB, MIF, MKI67, MKNK1, MKNK2, MLLT11, MLLT3, MLYCD, MMAA, MMP10, MMP12, MMP14, MMP3, MMP9, MMRN2, MMUT, MOGAT1, MPEG1, MPHOSPH10, MPI, MPL, MPO, MPST, MPZL2, MRAP2, MREG, MRPL20, MRPL36, MRPL4, MRPL40, MRPL53, MRPS10, MRPS16, MRPS18A, MRPS30, MSH2, MSTN, MSX1, MSX2, MT-ATP8, MT-ND6, MT1A, MT1F, MT2A, MTFMT, MTHFD1, MTHFD2, MTM1, MTMR11, MTMR6, MTMR9, MTNAP1, MTOR, MTSS1, MUC1, MUC12, MUC16, MX1, MXRA8, MYBL2, MYC, MYCN, MYD88, MYG1, MYH10, MYH11, MYH2, MYH7, MYL6B, MYLK, MYNN, MYO5C, MYOD1, MYOG, N4BP2L1, NAAA, NAB1, NAIP, NAMPT, NAT9, NBN, NCAM1, NCAPH, NCBP1, NCKAP5, NCKAP5L, NCLN, NCOA3, NCOA5, NCOR1, NDN, NDRG1, NDST1, NDUFA1, NDUFA2, NDUFC2, NDUFS7, NECAP1, NECTIN1, NEDD9, NEK2, NELFE, NET1, NEUROG3, NF2, NFATC2, NFATC4, NFE2L3, NFIB, NFIC, NFKB1, NFKB2, NFKBIA, NFKBIB, NFKBIZ, NFYC, NGLY1, NHERF2, NHSL3, NIPAL3, NIT2, NKAIN1, NME1, NME2, NME5, NME7, NMI, NMNAT1, NMT1, NOG, NOP16, NOTCH1, NOX3, NPEPL1, NPTX2, NQO1, NR1H3, NR2C2AP, NR2F6, NR3C1, NR4A2, NRAS, NRP1, NSDHL, NSF, NSG2, NSMAF, NSUN3, NT5C, NT5C1B, NT5DC2, NTF4, NUBP1, NUCB2, NUCLEOLIN, NUDT21, NUDT4B, NUF2, NUMA1, NUP107, NUP205, NUP210, NUP214, NUP58, OAS2, OCRL, ODAD3, ODC1, OFD1, OIT3, OLA1, OLFM1, OLFM3, OLFML2A, ONECUT3, OPN3, OR11H1, OR2L2, OR2M5, OR4N4, OR6C75, ORC3, ORC5, OSMR, OTC, OXR1, OXTR, P2RX2, P2RX3, P2RX4, P2RY2, P3H3, PA2G4, PACSIN1, PADI4, PAEP, PAG1, PAGE2B, PAGR1, PAK2, PAK4, PAK5, PALLD, PALM3, PAM16, PANX1, PAPPA, PAPSS2, PARP8, PARVB, PASK, PBK, PBX2, PC, PCDH17, PCDH9, PCDHB9, PCDHGC3, PCMTD1, PCNA, PCSK2, PCTP, PDCD5, PDCD6, PDE1B, PDE1C, PDE2A, PDE4B, PDGFRA, PDIA3, PDIA4, PDIA5, PDK4, PDLIM5, PDPK1, PDS5A, PDXDC1, PDXP, PECAM1, PEDS1-UBE2V1, PELI1, PENK, PEPD, PER2, PFKM, PFKP, PFN1, PFN2, PGAM1, PGAP1, PGD, PGF, PGM3, PGR, PHB1, PHF1, PHF11, PHF14, PHF20, PHKA1, PHLPP1, PHYH, PI15, PI16, PID1, PIDD1, PIK3C2B, PIK3CA, PIK3CD, PIK3R1, PIK3R3, PIKFYVE, PIP5K1C, PIRT, PKDCC, PKHD1, PKM, PKP2, PKP4, PLA2G4B, PLA2G4D, PLAAT1, PLAC8, PLAU, PLAUR, PLCB2, PLCD4, PLCE1, PLCG1, PLCG2, PLD2, PLD3, PLEKHA2, PLEKHM2, PLG, PLOD2, PLPP2, PLPP3, PLPP5, PLXDC1, PLXNA3, PMEPA1, PML, PMP2, PMVK, PNMA8A, PNN, PNPLA4, PNPLA8, PNRC1, PODN, POFUT4, POGLUT1, POLA1, POLB, POLD1, POLE, POLG2, POLL, POLR2A, POLR2F, POLR2J, POLR2J2, POLR2K, POLR2L, POLR3G, POM121, POSTN, POU4F2, POU5F1B, PPARA, PPBP, PPDPF, PPM1G, PPM1L, PPP1CB, PPP1CC, PPP1R15A, PPP2CA, PPP2CB, PPP2R5B, PPP2R5C, PPP4R1, PPP6R3, PQBP1, PRB2, PRDX1, PRDX5, PRDX6, PREP, PRF1, PRICKLE1, PRIM1, PRIM2, PRKAR1A, PRKAR1B, PRKCA, PRKCB, PRKCD, PRKCQ, PRKD1, PRKD3, PRKG1, PRM1, PROM1, PRPF19, PRPH, PRR11, PRRC1, PRSS23, PRSS50, PRTG, PSAT1, PSCA, PSEN2, PSG1, PSMA2, PSMA3, PSMA6, PSMB1, PSMB10, PSMB2, PSMB6, PSMB7, PSMC1, PSMC3, PSMC4, PSMC5, PSMC6, PSMD1, PSMD12, PSMD2, PSMD3, PSMD4, PSMD5, PSMD7, PSMD8, PSMG1, PSPC1, PTBP3, PTEN, PTER, PTGER3, PTGER4, PTGS2, PTK2B, PTK7, PTMS, PTPA, PTPN1, PTPN11, PTPN7, PTPRA, PTPRC, PTX3, PVR, PWWP2A, PXDN, QKI, R3HDM1, RAB11A, RAB18, RAB27A, RAB27B, RAB32, RAB37, RAB39B, RAB3A, RAB6B, RABEPK, RABGAP1L, RABL6, RAC1, RAC2, RAD1, RAD21, RADIL, RAE1, RAF1, RAI14, RALGAPA2, RAP1B, RAP2A, RAP2B, RARS1, RASA3, RASAL1, RASGRP3, RASL12, RASSF1, RBBP8, RBL1, RBL2, RBM12B, RBM25, RBM8A, RBMX, RBP7, RBPJ, RCAN1, RCC1, RCN1, RECK, RECQL, RELA, RELL1, RENBP, RET, RFC2, RFC4, RGCC, RGN, RGS2, RGS8, RHD, RHOA, RHOB, RHOQ, RHOU, RIDA, RILPL2, RIOX2, RIPK3, RIPPLY3, RIT1, RMC1, RNASE6, RNF181, RNF208, RNF31, ROBO1, RORC, RPH3A, RPL10, RPL10A, RPL26, RPL3, RPL34, RPL35, RPL36A, RPL37, RPL38, RPL5, RPL7A, RPL8, RPL9, RPLP0, RPP14, RPRD1B, RPRM, RPS10, RPS12, RPS16, RPS17, RPS27, RPS6, RPS6KA1, RPS6KA2, RPSA, RRAD, RRAS2, RRM1, RRM2, RRS1, RSAD2, RSBN1, RSPO1, RSRC1, RTCB, RTP4, RUFY1, RUNX1, RUNX1T1, RUNX3, RUVBL1, RXRA, S100A3, S1PR1, SAA1, SAA4, SACK1H, SACS, SALL4, SAP18, SATB1, SAXO4, SC5D, SCD, SCEL, SCNN1B, SCNN1G, SDAD1, SDC2, SDC4, SDHD, SEC13, SEC14L2, SEC24C, SEC61A2, SEC63, SEH1L, SEL1L2, SELENOS, SELENOT, SELP, SELPLG, SEMA3B, SEMA3C, SEMA5B, SEMA6A, SEMA6B, SEMG1, SEPTIN8, SERBP1, SERPINA10, SERPINA3, SERPINB1, SERPINB3, SERPINB6, SERPINB8, SERPINE1, SERPINF2, SERTAD1, SET, SFN, SFPQ, SFRP1, SFTPD, SGCB, SGCG, SGK1, SGTB, SH3BP2, SH3TC1, SHC1, SHC2, SHC3, SHISA3, SHMT1, SHMT2, SHOX, SHOX2, SHROOM2, SHROOM3, SHTN1, SI, SIN3B, SIPA1L1, SIRAL2, SKIC2, SLA, SLAMF8, SLC12A3, SLC12A6, SLC15A3, SLC16A1, SLC1A2, SLC1A5, SLC1A7, SLC22A3, SLC25A10, SLC25A11, SLC25A12, SLC25A4, SLC25A6, SLC26A3, SLC27A3, SLC29A1, SLC2A1, SLC2A10, SLC2A2, SLC2A5, SLC35G2, SLC38A2, SLC38A6, SLC39A6, SLC39A7, SLC39A8, SLC3A2, SLC45A4, SLC4A2, SLC4A5, SLC5A3, SLC6A15, SLC6A20, SLC6A3, SLC6A8, SLC7A1, SLC7A11, SLC7A5, SLC9A4, SLCO2A1, SLCO3A1, SLCO4A1, SLCO5A1, SLITRK3, SLPI, SMAD4, SMARCC1, SMARCE1, SMC1B, SMC2, SMNDC1, SMOX, SMPD1, SMPD2, SMPDL3A, SMS, SNRNP200, SNRPA, SNRPA1, SNRPD3, SNRPG, SNRPN, SNX20, SNX7, SNX9, SOAT1, SOAT2, SOCS1, SOCS2, SOD2, SORD, SORT1, SOS1, SOS2, SOSTDC1, SOX10, SOX4, SOX7, SP1, SP100, SPAG5, SPARC, SPC24, SPHK2, SPIC, SPIN1, SPINK1, SPINT2, SPO11, SPRY1, SPTAN1, SPTBN5, SQSTM1, SRC, SRD5A3, SREBF2, SRRT, SRSF5, SRSF7, SRSF9, SS18, SS18L2, SSBP1, SSH2, SSR1, SSR4, SSRP1, SSX2IP, ST14, ST3GAL5, ST6GAL1, ST8SIA4, STAG2, STAR, STAT1, STAT3, STAT4, STAT5A, STC1, STC2, STEAP4, STING1, STK24, STMN1, STMN2, STRBP, STS, STX3, STXBP1, SUB1, SUCLG2, SULF1, SUSD2, SUSD3, SUV39H2, SVIL, SYK, SYN2, SYNCRIP, SYNE1, SYNPO2, SYT1, SYT13, SYT17, SYTL3, SYTL4, TAB1, TACC3, TAF1D, TAF4B, TAF5, TAF9B, TAFA2, TANK, TARBP1, TARDBP, TAS2R43, TBC1D30, TBCB, TBL1X, TCAF1, TCEA1, TCF7, TCN2, TDRP, TECR, TEDC2, TEX30, TF, TFAP2A, TFAP2C, TFPI2, TFRC, TGFA, TGFB1I1, TGFBR2, TGFBR3, TGM2, TGS1, TH, THBD, THBS1, THBS2, THEM4, THEMIS2, THOC2, THRSP, THSD1, TIA1, TIAM1, TIGAR, TIMELESS, TIMP1, TIMP3, TJP1, TLN1, TLR5, TLR9, TMA16, TMBIM6, TMC8, TMCC1, TMED10, TMEFF1, TMEM127, TMEM158, TMEM161A, TMEM170B, TMEM229B, TMEM237, TMEM259, TMEM45B, TMEM59, TMEM97, TMOD3, TMSB10, TMSB15A, TNC, TNFAIP2, TNFAIP3, TNFAIP6, TNFAIP8, TNFRSF17, TNFRSF1A, TNFRSF4, TNFSF10, TNFSF13B, TNNC2, TNNI2, TNNT2, TNRC6B, TNS1, TNS2, TOP1, TOP6BL, TOR4A, TOX4, TPBG, TPD52L1, TPM1, TPM4, TPSG1, TPST2, TPT1, TPX2, TRA2B, TRAF1, TRAF6, TRAM1, TRAPPC9, TRIB2, TRIM13, TRIM21, TRIM22, TRIM28, TRIO, TRNP1, TRPC1, TRPC6, TSC2, TSC22D3, TSEN54, TSG101, TSGA10, TSPAN4, TSPAN5, TSPAN6, TSPAN7, TSPAN8, TSPYL2, TSPYL5, TSR1, TTK, TTLL4, TTLL7, TTR, TUBA1B, TUBB6, TUBG2, TUBGCP2, TUBGCP3, TXLNA, TXLNG, TXN, TYMP, U2AF1, UBA52, UBAP2L, UBB, UBE2C, UBE2D2, UBE2D3, UBE2E3, UBE2L6, UBE2T, UBE2V2, UBFD1, UBXN10, UBXN8, UCHL1, UCP1, UCP2, UGT1A10, UGT1A7, UGT8, UNC45A, UPK1A, UPK3A, UQCR11, UQCRB, USP1, USP14, USP16, USP25, USP33, USP4, UTS2, VAMP8, VANGL2, VARS1, VASP, VBP1, VCAM1, VCPIP1, VDAC1, VDAC3, VEGFA, VGF, VIM, VKORC1L1, VPS18, VPS35, VPS39, VPS9D1, VTI1B, VWF, WARS1, WASF3, WASL, WDR1, WDR18, WDR3, WDR43, WDR62, WDR74, WIPF1, WLS, WNK3, WNT10B, WNT5A, WNT7A, WNT7B, WNT8B, WWTR1, XDH, XRN1, YBX1, YES1, YIPF2, YIPF5, YRDC, YTHDC2, YWHAH, ZBTB34, ZBTB35, ZBTB8A, ZC3H10, ZCCHC14, ZCCHC17, ZCWPW2, ZDHHC14, ZFAND2A, ZFC3H1, ZFP28, ZFP36, ZFP36L2, ZFP64, ZFP69B, ZFYVE9, ZNF208, ZNF280D, ZNF32, ZNF394, ZNF397, ZNF43, ZNF468, ZNF473, ZNF703, ZNF711, ZNF799, ZRANB2
